Paper: PMC9529510
Gene lists read by software from the paper's tables and supplementary files (Rummagene). Names were converted to human gene symbols, whatever the organism studied; row order is not kept.

Column: JHE2022-6788569.nxml--Gene_symbol
Caption: hub genes of sepsis (Figure 5). Summary of the hub genes is showed in **Table 1**  The summary of hub genesCCL5CCR7CD2CD27CD274CD3DGNLYGZMAGZMHGZMKIL2RBIL7RITKKLRB1PRF1
Genes (15): CCL5, CD274, KLRB1, IL2RB, CD27, CCR7, ITK, PRF1, CD2, CD3D, GZMK, IL7R, GNLY, GZMH, GZMA
